Paper: PMC9433932
Gene lists read by software from the paper's tables and supplementary files (Rummagene). Names were converted to human gene symbols, whatever the organism studied; row order is not kept.

Column: fimmu-13-968395.nxml--CAR_targets
Caption: antigens, different antigen combinations can be exploited for more effective and safer CAR-T therapy. **Table 1**  Potential CAR targets and their respective logic gate strategies to enhance the recognition and precision of CAR-T therapy in CTCL treatmentCD4CD47CD30CCR4TAG-72CD37
Genes (5): CD47 CD37 TNFRSF8 CCR4 CD4
